Gene lists read by software from the paper's tables and supplementary files (Rummagene). Names were converted to human gene symbols, whatever the organism studied; row order is not kept.

Genes (9): C3 C4A C6 C12orf57 SUPT20H C9 C5 C2 C7
Column: 41588_2022_1127_MOESM6_ESM.xlsx-Fig_2c-A_eriantha_AeC-S_0; 41588_2022_1127_MOESM6_ESM.xlsx-Fig_2c-A_insularis-C_AiC-S_0; 41588_2022_1127_MOESM6_ESM.xlsx-Fig_2c-A_insularis-D_AiD-S_0; 41588_2022_1127_MOESM6_ESM.xlsx-Fig_2c-A_longiglumis_AlA-S_0; 41588_2022_1127_MOESM6_ESM.xlsx-Fig_2c-Sanfensan-A_AsA-S_0; and 7 more

Genes (6): C5 C6 C3 C4A C7 C2
Column: 41588_2022_1127_MOESM6_ESM.xlsx-Fig_2d-A_eriantha_AeC-S_0; 41588_2022_1127_MOESM6_ESM.xlsx-Fig_2d-A_insularis-C_AiC-S_0; 41588_2022_1127_MOESM6_ESM.xlsx-Fig_2d-A_insularis-D_AiD-S_0; 41588_2022_1127_MOESM6_ESM.xlsx-Fig_2d-A_longiglumis_AlA-S_0; 41588_2022_1127_MOESM6_ESM.xlsx-Fig_2d-Sanfensan-A_AsA-S_0; and 5 more

Paper: PMC9355876
